Source: Rummagene, which extracts columns of genes from supplementary tables. Genes are given as human symbols even where the study used another organism, and not in the table's order.

Genes (1607): AAAS, AAMP, AARS1, AARSD1, ABCA7, ABCF3, ABHD17A, ABHD5, ABI3, ABTB1, ACAA1, ACADVL, ACAP3, ACD, ACIN1, ACO2, ACOT8, ACOX1, ACP1, ACSF3, ACSL1, ACSL3, ACSL5, ACSS2, ACTB, ACTG1, ACTN1, ACTR1A, ADA, ADAM15, ADAM8, ADAP1, ADAR, ADCK2, ADD1, ADGRE3, ADGRE5, ADGRG3, ADRM1, ADSL, AFTPH, AGTRAP, AIMP2, AK1, AK2, AKAP8L, AKNA, AKR1A1, AKR7A2, AKT1, AKT2, ALAS2, ALDH16A1, ALDH3A2, ALG13, ALG5, ALKBH6, AMDHD2, AMFR, AMPD2, AMZ2, ANAPC16, ANAPC5, ANAPC7, ANK1, ANKHD1, ANKRD13A, ANKRD13D, ANXA11, ANXA2, ANXA4, ANXA6, ANXA7, AOAH, AP1B1, AP1G2, AP2B1, AP2M1, AP2S1, AP3S2, APEH, APEX1, APH1A, APH1B, APLP2, APMAP, APOBEC3C, APOBEC3G, APOL2, APRT, AQP3, AQP9, ARAF, ARAP1, ARF5, ARFGAP2, ARFRP1, ARHGAP1, ARHGAP25, ARHGAP30, ARHGAP4, ARHGAP45, ARHGAP9, ARHGDIA, ARHGEF1, ARHGEF18, ARHGEF2, ARHGEF40, ARID5A, ARL8A, ARMH1, ARPC1B, ARPC2, ARPC3, ARRB2, ARRDC1, ARSA, ASAH1, ASB8, ASCC1, ASCC2, ASPSCR1, ATF4, ATG13, ATG16L2, ATG4B, ATG4D, ATIC, ATOSB, ATP13A1, ATP13A2, ATP2A3, ATP5F1A, ATP5MC3, ATP5ME, ATP5MF, ATP5PO, ATP6AP1, ATP6V0B, ATP6V0D1, ATP6V0E2, ATP6V1E1, ATRIP, ATXN10, ATXN2L, ATXN7L3, AUP1, BABAM1, BACC1, BANF1, BANP, BAP1, BAX, BCAP31, BCKDHA, BCKDK, BCL2L12, BCL2L13, BCL3, BCL6, BCL7B, BCR, BECN1, BEX3, BID, BIN1, BIN2, BLCAP, BLTP2, BLVRA, BLVRB, BOP1, BORCS8-MEF2B, BRAT1, BRD7, BRMS1, BSCL2, BSDC1, BST1, BST2, BTF3, BTN2A1, BTN3A2, BUD23, BUD31, C12orf57, C19orf53, C1orf162, C5AR1, C6orf62, CALCOCO1, CALCOCO2, CALM3, CAMK1, CAMK2G, CANT1, CAP1, CAPG, CAPN1, CAPN3, CARD19, CARD8, CARS2, CASC3, CASP1, CASP4, CASP8, CAST, CBFA2T3, CBX3, CC2D1B, CCDC159, CCDC88B, CCDC88C, CCM2, CCND3, CCNDBP1, CCNJL, CCNK, CCNL2, CCNY, CCS, CD164, CD2, CD22, CD244, CD300A, CD302, CD33, CD37, CD3D, CD3E, CD44, CD47, CD48, CD52, CD55, CD6, CD68, CD74, CD79A, CD82, CDA, CDC123, CDC16, CDC25B, CDC27, CDC34, CDC37, CDC42, CDC42SE1, CDIPT, CDK10, CDK11A, CDK11B, CDK16, CDK4, CDK5RAP3, CDV3, CELF2, CEP63, CERS2, CES2, CFDP1, CFLAR, CFP, CHCHD5, CHCHD7, CHD3, CHD4, CHD8, CHMP1A, CHMP2B, CHMP5, CHP1, CHPF2, CHST15, CHTF8, CHTOP, CIAPIN1, CIC, CINP, CIRBP, CIZ1, CKLF, CLASRP, CLDND1, CLEC12A, CLEC4A, CLEC4E, CLEC7A, CLIC3, CLK3, CLN3, CLTA, CLTB, CMPK1, CMTM7, CNBP, CNN2, CNOT1, CNOT2, CNPPD1, CNTRL, COASY, COG4, COMMD4, COMMD9, COMTD1, COP1, COPA, COPS3, COPZ1, COQ4, CORO1A, CORO1B, COX20, COX4I1, COX5A, COX7A2, COX7C, CPNE1, CPPED1, CPQ, CPVL, CREB3, CRIP1, CRLF3, CRTAP, CRTC2, CS, CSAD, CSDE1, CSE1L, CSF1R, CSF3R, CSK, CSNK1A1, CSNK1D, CTBP1, CTCF, CTDNEP1, CTDP1, CTDSP1, CTDSP2, CTNNB1, CTSA, CTSC, CTSD, CTSH, CTSW, CXXC1, CYBA, CYBC1, CYRIB, CYTH1, CYTH2, CYTH4, DAP3, DAZAP1, DBI, DBNL, DCAF12, DCTN1, DCXR, DDX1, DDX23, DDX27, DDX41, DDX49, DDX5, DDX56, DEAF1, DECR1, DEDD2, DEF8, DEGS1, DENND1C, DENND3, DENND4B, DENND5A, DGAT2, DGKA, DGKZ, DGLUCY, DGUOK, DHPS, DHRS12, DHX34, DHX58, DIABLO, DLST, DMTN, DNAJA1, DNAJC11, DNAJC4, DNAJC7, DNM2, DNPEP, DNTTIP1, DOCK2, DOCK5, DOCK8, DOK2, DOK3, DPEP2, DPF2, DPH7, DPP7, DRAM2, DRAP1, DRG2, DTNBP1, DUS1L, DUSP22, DUT, DVL2, DYNC1H1, DYNC1I2, DYNLT1, EBP, ECE1, ECI2, ECSIT, EDC4, EDEM2, EDF1, EEIG1, EFTUD2, EGLN1, EHBP1L1, EIF1, EIF2A, EIF2AK2, EIF2B4, EIF2B5, EIF2S2, EIF3B, EIF3D, EIF3E, EIF3F, EIF3G, EIF3H, EIF3I, EIF3J, EIF3L, EIF3M, EIF4A1, EIF4A2, EIF4B, EIF4E, EIF4G2, EIF4H, EIF6, ELAVL1, ELMO1, ELOB, ELOVL1, ELP2, EML3, EMP3, ENTPD1, ENTPD6, EPB41, EPN1, EPS15, EPS15L1, EPSTI1, ERCC1, ERGIC1, ERGIC3, ERP29, ERVK3-1, ESD, ESYT1, ETFA, ETHE1, EVI2B, EVL, EWSR1, EXOC3, EXOSC10, EXOSC2, FAM117A, FAM177A1, FAM209A, FAM32A, FAM50A, FAM78A, FARS2, FARSA, FASTK, FBH1, FBRSL1, FBXL5, FBXO7, FBXO9, FBXW5, FCER1G, FCGR2A, FCGR3B, FCGRT, FCHO1, FCHSD1, FCMR, FDPS, FERMT3, FES, FGD2, FGD3, FGR, FHIP1B, FHL3, FHOD1, FIBP, FIS1, FKBP2, FKBP5, FKBP8, FLCN, FLI1, FLNA, FLOT2, FLT3LG, FMNL1, FNTA, FTH1, FUCA2, FUOM, FXR2, FXYD5, FYB1, FYN, FYRD1, GAB3, GABARAPL1, GAK, GALNS, GALT, GAPDH, GARS1, GATA1, GATAD2A, GATD1, GBF1, GCA, GET4, GGA1, GGA3, GGT1, GID8, GIGYF1, GIMAP4, GIT2, GK, GLA, GLE1, GLIPR2, GLT1D1, GLYR1, GMFG, GMIP, GMPPA, GNAS, GNB1, GNB2, GNG2, GNLY, GNPTG, GPAA1, GPR108, GPS1, GPX4, GRAMD1A, GRAP2, GRHPR, GRINA, GRIPAP1, GRK2, GRN, GSK3A, GSN, GSS, GSTK1, GSTP1, GTF2F1, GTF3A, GTPBP2, GUK1, GUSB, GYG1, GYPC, GZMH, H2AZ1, H2AZ2, HACD4, HADHA, HAGH, HAUS4, HAVCR2, HAX1, HCK, HCLS1, HDAC10, HDAC3, HDAC5, HDAC7, HDDC2, HDLBP, HEATR5B, HERC5, HERPUD1, HEXA, HEXD, HGS, HIF1A, HIRA, HK3, HLA-B, HM13, HMGA1, HMGN1, HMGN2, HNRNPA1, HNRNPA2B1, HNRNPA3, HNRNPC, HNRNPD, HNRNPH3, HNRNPK, HNRNPM, HNRNPUL1, HPCAL1, HPS1, HS1BP3, HSD17B11, HSD17B4, HSH2D, HSPB1, HSPD1, HTRA2, HUWE1, ICAM2, ICAM3, IDH3B, IDH3G, IDS, IFFO1, IFI16, IFI6, IFITM2, IFNAR2, IFNGR2, IGFLR1, IKBKB, IKBKE, IL10RB, IL1B, IL1R2, IL2RG, IL32, IL4R, ILF3, ILK, ILRUN, IMMT, IMP4, IMPA2, IMPDH1, IMPDH2, ING4, INO80B, INO80E, INPP5K, INPPL1, INTS11, INTS4, INTS8, IRF1, IRF2, IRF3, IRF5, ISCU, ISG20, IST1, ISY1, ITGAL, ITGAX, ITGB1BP1, ITGB2, ITGB7, ITPRID2, IWS1, JAML, JAZF1, JMJD8, JOSD2, KARS1, KAT2A, KAT5, KATNB1, KCNAB2, KCNJ15, KHDRBS1, KIAA0319L, KIF22, KLF6, KMT2B, KPNA2, KPNB1, KRTCAP2, KXD1, KYAT3, LAMP1, LAMTOR4, LAMTOR5, LAPTM5, LARS1, LAT, LAT2, LCK, LCMT1, LCP2, LEF1, LETMD1, LFNG, LGALS2, LGALS3BP, LGALS9, LIG1, LIMD2, LIN37, LITAF, LMBR1L, LONP1, LPAR2, LPGAT1, LRCH4, LRPAP1, LRRC25, LRRK2, LRWD1, LSM14B, LSM7, LTAP1, LTBP3, LTBR, LY86, LY96, LYN, LYPLA2, LYRM1, M6PR, MACROH2A1, MAD1L1, MAD2L2, MAL, MAN2A2, MAN2B1, MAN2C1, MAP1LC3A, MAP1S, MAP2K1, MAP2K2, MAP2K3, MAP3K11, MAP4K1, MAP4K2, MAP4K4, MAP7D1, MAP7D3, MAPK12, MARCHF2, MARCHF6, MARCHF7, MARK2, MARK3, MARS1, MATK, MAX, MBD4, MBD6, MCL1, MCOLN1, MCRS1, MDH1, MED16, MED4, MEF2B, MEFV, MEMO1, METTL3, MFF, MFN2, MFNG, MFSD1, MFSD12, MIB2, MICAL1, MIIP, MINDY1, MITD1, MKNK2, MKRN1, MLKL, MLST8, MLX, MMADHC, MOB2, MOB3A, MOB3C, MPG, MPPE1, MPST, MPV17, MPZ, MRPL14, MRPL2, MRPL20, MRPL28, MRPL38, MRPL43, MRPL52, MRPL55, MRPS11, MRPS18A, MRPS6, MRTFA, MS4A6A, MS4A7, MSL3, MT1X, MTA1, MTA2, MTCH1, MTIF3, MTMR14, MVB12A, MX1, MX2, MXD4, MYADM, MYL12A, MYL6, MYLIP, MYO15B, MYO18A, MYO1F, MYO1G, MYO9B, MZB1, N4BP1, NAA38, NAA60, NAAA, NACA, NADK, NADSYN1, NAGA, NAGK, NAGPA, NAP1L1, NAPA, NARF, NASP, NAT9, NBEAL2, NBR1, NCAPH2, NCF1, NCF2, NCF4, NCOA4, NCOR2, NDUFA10, NDUFA11, NDUFA13, NDUFA7, NDUFA8, NDUFB9, NDUFS2, NDUFS3, NDUFS7, NDUFS8, NDUFV2, NDUFV3, NELFCD, NFAM1, NFATC3, NFE2, NFIX, NFKBIA, NFKBIE, NFYC, NGLY1, NICOL1, NINJ1, NIPBL, NKG7, NLRC5, NLRP1, NLRP12, NME3, NMI, NMT1, NOB1, NONO, NOP56, NOSIP, NPEPL1, NPL, NPM1, NPRL3, NR1H2, NRDC, NSFL1C, NSMCE1, NUB1, NUBP1, NUBP2, NUCB1, NUCLEOLIN, NUDT16L1, NUMA1, NUP153, NUP62, NUP98, NXF1, OAS1, OASL, OAZ1, OCEL1, OCIAD1, ODF2, OPTN, ORMDL2, OS9, OSBPL2, OSER1, OST4, OSTC, OSTF1, OTUB1, OTUD5, PABPC1, PABPC4, PACS1, PAF1, PAK1, PAPOLA, PARP10, PARP12, PARP16, PARVG, PAXX, PBXIP1, PCBP2, PCGF1, PCNP, PCSK7, PDCD4, PDCD6, PDHB, PDLIM2, PDLIM7, PDXK, PDZK1IP1, PEBP1, PECAM1, PEF1, PET100, PFDN5, PFKFB4, PFKL, PGGHG, PGS1, PHB1, PHB2, PHC2, PHF11, PHF21A, PHF23, PHKA2, PHKG2, PHOSPHO1, PHYKPL, PI4KA, PI4KB, PICALM, PIEZO1, PIGG, PIGS, PIGT, PIH1D1, PIK3AP1, PIK3CD, PIK3R5, PILRB, PIN1, PINK1, PIP4P1, PISD, PITPNA, PKM, PKN1, PLA2G4B, PLAAT4, PLAC8, PLAUR, PLBD1, PLCB2, PLD3, PLEKHG3, PLEKHJ1, PLEKHM2, PLIN3, PLSCR1, PLXND1, PMF1, PML, PNISR, PNKD, PNPLA2, PNPLA6, POLD2, POLDIP3, POLG, POLL, POLR1D, POLR2E, POLR2F, POLR2G, POLR3GL, POR, POU2F2, PPCDC, PPDPF, PPHLN1, PPIA, PPIH, PPM1A, PPM1F, PPM1M, PPP1CA, PPP1R12C, PPP1R35, PPP1R7, PPP1R9B, PPP2R5A, PPP2R5D, PPP4C, PPP6R1, PPP6R2, PPT1, PQBP1, PRAM1, PRCC, PRCP, PRDX5, PREB, PRKAG1, PRKCB, PRKCD, PRKD2, PRKRIP1, PRMT2, PRMT7, PROK2, PRR13, PRR14, PRR5, PSAP, PSMA1, PSMA4, PSMA5, PSMA7, PSMB1, PSMB10, PSMC5, PSMD13, PSMD2, PSMD4, PSMD6, PSME3IP1, PSTPIP1, PTBP1, PTGES2, PTGES3, PTK2B, PTP4A2, PTPA, PTPN18, PTPN2, PTPN6, PTPRE, PTTG1IP, PVRIG, PXN, PYCARD, PYM1, QARS1, QSOX1, QTRT1, R3HDM4, RAB27A, RAB4B, RAB5B, RAB5C, RAB5IF, RABGAP1L, RABL6, RACK1, RAD23A, RAF1, RALB, RALY, RAMAC, RANBP1, RANBP3, RARA, RASAL3, RASGRP2, RASGRP4, RASSF1, RASSF5, RAVER1, RBBP7, RBCK1, RBM14-RBM4, RBM23, RBM3, RBM34, RBM38, RBM39, RBM4, RBM42, RBM6, RELA, RELB, RELT, RENBP, RESF1, REX1BD, REXO2, RFC2, RFXANK, RGL4, RGS10, RGS2, RHBDD2, RHBDF2, RHOA, RHOC, RHOT2, RIGI, RIN3, RIPK1, RIPOR1, RIPOR2, RMC1, RNASET2, RNF10, RNF13, RNF149, RNF167, RNF181, RNF19B, RNF216, RNF220, RNF25, RNF44, RNF7, RNPEP, RNPEPL1, RPA2, RPL10, RPL10A, RPL11, RPL13A, RPL15, RPL17, RPL19, RPL27A, RPL3, RPL30, RPL35A, RPL4, RPL41, RPL8, RPLP0, RPN1, RPN2, RPS10, RPS12, RPS13, RPS15, RPS15A, RPS16, RPS19, RPS2, RPS20, RPS24, RPS27, RPS27A, RPS3, RPS4X, RPS6KA4, RPS6KB2, RPUSD1, RPUSD3, RRBP1, RRP12, RRP7A, RSBN1L, RSU1, RTF2, RTN3, RTN4, RUBCNL, RUNX1, RUVBL1, RUVBL2, SAFB, SAMHD1, SAP30BP, SARAF, SART1, SAT2, SATB1, SCAF11, SCAP, SCNM1, SCPEP1, SCYL1, SDF2, SDF4, SDHD, SEC11A, SEC11C, SEC13, SEC14L1, SEC24C, SEC24D, SEC31A, SEC62, SELENBP1, SELENOW, SENP6, SEPTIN1, SEPTIN6, SEPTIN7, SERBP1, SERF2, SERPINB1, SERPING1, SETD2, SF1, SF3B3, SGSM3, SGTA, SH2D2A, SH2D3C, SH3BGRL, SH3BP1, SH3BP2, SH3GLB1, SH3KBP1, SH3TC1, SHFL, SHISA5, SHKBP1, SHMT2, SIDT2, SIGIRR, SIGLEC10, SIPA1, SIPA1L1, SIRT6, SIRT7, SIVA1, SKAP1, SLAMF7, SLBP, SLC11A1, SLC12A9, SLC15A3, SLC16A3, SLC25A11, SLC25A3, SLC25A37, SLC25A39, SLC2A3, SLC35H1, SLC38A10, SLC38A5, SLC39A9, SLC3A2, SLC44A2, SLC4A1, SLC50A1, SLC66A2, SLC75A1, SLCO3A1, SLTM, SLX9, SMAP2, SMARCD1, SMARCD3, SMARCE1, SMCHD1, SMIM19, SMPD1, SNAP23, SNRNP70, SNRPC, SNRPN, SNW1, SNX12, SNX17, SNX2, SNX3, SNX6, SOD2, SON, SP100, SP110, SP140, SPAG7, SPCS2, SPG11, SPG21, SPG7, SPIB, SPINT2, SPNS1, SPOUT1, SPPL2B, SPRYD3, SPSB3, SPTAN1, SPTLC2, SRP54, SRPRA, SRRM2, SRSF11, SRSF3, SRSF5, SRSF7, SSR1, SSR2, SSRP1, ST3GAL2, STAB1, STAG1, STARD3, STAT1, STAT2, STAT3, STAT5B, STAT6, STK11, STK16, STK25, STK38, STK40, STRADA, STRADB, STRN4, STUB1, STX10, STX16, STX3, STX4, STX5, STX8, STXBP2, STXBP3, STYXL1, SUGP1, SULF2, SULT1A1, SUMF2, SUMO1, SUN2, SUPT20H, SUSD1, SUSD3, SVIL, SYMPK, SYNE1, SYTL1, SYTL3, TAF1C, TAF6, TALDO1, TANGO2, TAOK3, TAPBPL, TBC1D10A, TBC1D10C, TBC1D17, TBC1D2, TBC1D22A, TBCB, TBXAS1, TCF25, TCF3, TCF7, TCIRG1, TCOF1, TECR, TEP1, TESC, TESPA1, TEX264, TFEB, TGFBI, THEMIS2, THOC5, THRAP3, THYN1, TIMM17B, TIMM50, TKT, TM2D2, TM7SF3, TMBIM1, TMBIM4, TMBIM6, TMC6, TMED9, TMEM120A, TMEM129, TMEM131L, TMEM141, TMEM175, TMEM179B, TMEM183A, TMEM208, TMEM219, TMEM230, TMEM259, TMEM50A, TMEM63A, TMEM69, TMEM91, TMEM94, TMLHE, TMUB2, TMX2, TNFAIP2, TNFRSF1B, TNFRSF25, TNFSF10, TNFSF13, TNFSF13B, TNIP1, TNK2, TOLLIP, TOM1, TOR2A, TP53, TP53I11, TP53I13, TPGS2, TPM3, TPP1, TPPP3, TPRA1, TPT1, TRA2A, TRA2B, TRABD, TRADD, TRAF3IP3, TRAFD1, TRAPPC14, TRAPPC6A, TRAPPC8, TREM1, TREML1, TRIM21, TRIM22, TRIM28, TRIM58, TRIM8, TRMT6, TRNAU1AP, TRPC4AP, TRPV2, TSC2, TSC22D4, TSG101, TSPAN32, TSPO, TSTD1, TTC38, TTC7A, TTLL3, TUBA4A, TUBGCP2, TWF2, TXN, TXN2, TXNDC11, TXNL4A, TYK2, TYMP, TYROBP, U2AF1L4, U2AF2, UBA1, UBA52, UBAP1, UBAP2L, UBC, UBE2B, UBE2D1, UBE2D3, UBE2G1, UBE2G2, UBE2I, UBE2J2, UBE2K, UBE2S, UBE2V1, UBL5, UBXN1, UBXN11, UCK1, UGP2, ULK3, UNC119, UNC13D, UNC93B1, UPP1, UQCRH, URM1, UROD, USF1, USP10, USP15, USP20, USP21, USP3, USP39, USP4, USP7, UTP6, UTRN, UXS1, UXT, VAV1, VIM, VMP1, VNN2, VPS28, VPS29, VPS33A, VPS35L, VPS51, VRK3, VSIR, VTI1B, WAC, WARS1, WBP1, WDFY4, WDR13, WDR18, WDR45, WDR6, WDR70, WDR74, WIPF1, WIPI2, XAB2, XKR8, XPO6, YARS1, YBX3, YIF1B, YKT6, YPEL3, YPEL5, YWHAB, YWHAH, YY1AP1, ZBED11, ZBP1, ZBTB17, ZC3H18, ZDHHC24, ZDHHC5, ZFAND2B, ZFPL1, ZNF317, ZNF385A, ZNF410, ZNF467, ZNF638, ZNF688, ZNF692, ZNF706, ZNHIT1, ZNRD2, ZSWIM8
Column: mmc7.xlsx-influenza-Unnamed_2
Caption: 173 and 1567 DASEs are significantly downregulated respectively in these five groups (Fig. 1B, **Supplementary Table S1**)  Multimedia component 7

Paper: PMC9854207 (part 5 of 5)
